Gene lists read by software from the paper's tables and supplementary files (Rummagene). Names were converted to human gene symbols, whatever the organism studied; row order is not kept.

Genes (5): PSMC1, SPPL3, PSMB8, NCF2, CARD11
Column: DataSheet_1.docx-0-Gene
Caption: the accuracy of the experiment. The detail information of primer sequences is shown in **Supplementary Table S1**  Click here for additional data file

Genes (81): RHD, SMARCA4, AGGF1, KRT1, SYTL1, GSTP1, ABCC4, RNF216, SORL1, ASGR2, RAB11FIP4, ADAMDEC1, PSMC1, HJV, ATM, LEFTY2, RPS6KA2, IGF2R, IGF1R, TCF7L2, A2ML1, LAMTOR5, ICA1, TPX2, NFATC2, NCF2, IGSF5, TAP2, HOXA5, RIN3, CHST11, ESRRB, C2, MCF2L, ESRRG, VHL, BRD8, HRH4, PRMT1, VPS45, ARL4A, MUC1, CCN5, FCHO2, UNC5B, EBF3, PSMA1, SPPL3, HLA-DMA, ITGAD, LAMA2, SMAGP, GGCX, COLGALT1, FNDC3B, ABR, MID1, DCBLD1, MOG, CRIM1, SCRN1, PTPRJ, ASCC3, TNFAIP8, CCL13, WASF2, PSMB8, CARD11, C1QTNF9, NET1, BCL11A, TNXB, TLX1, ITFG1, LGMN, IFIH1, IRAK1, GNE, BTN3A1, GP6, PTPRS
Column: DataSheet_1.docx-1-Unnamed_0
Caption: the accuracy of the experiment. The detail information of primer sequences is shown in **Supplementary Table S1**  Click here for additional data file

Paper: PMC8867609
